Paper: PMC3144694
Gene lists read by software from the paper's tables and supplementary files (Rummagene). Names were converted to human gene symbols, whatever the organism studied; row order is not kept.

Column: JBB2011-219060.nxml--Gene_name
Genes (7): GAPDH, FOXM1, AFP, TTR, SERPINA1, TAT, ALB
